Paper: PMC2542371
Gene lists read by software from the paper's tables and supplementary files (Rummagene). Names were converted to human gene symbols, whatever the organism studied; row order is not kept.

Column: 1477-7827-6-41.nxml--Gene_Name
Caption: putative function(s), fold-change, and cellular locations (additional file 1: Table 1 and additional file **2**)  qRT-PCR confirmation of differential expression of selected transcriptsaGene SymbolBCAR3CLIC4COL4A1COL4A2CXCR4KLF4LAMC2LAPTM5MAPKAPK3NR3C1PSAT1PTCH1RXRαSLPIALDHIAIAKR7A2C1orf186FZD5PAX2RAB25
Genes (21): AKR7A2, ALDH1A1, BCAR3, CLIC4, COL4A1, COL4A2, CXCR4, FZD5, KLF4, KLF9, LAMC2, LAPTM5, MAPKAPK3, NR3C1, PAX2, PSAT1, PTCH1, RAB25, RHEX, RXRA, SLPI

Column: 1477-7827-6-41.nxml--Unnamed_0
Genes (18): AKR7A2, BCAR3, CLIC4, COL4A1, COL4A2, CXCR4, FZD5, KLF4, LAMC2, LAPTM5, MAPKAPK3, NR3C1, PAX2, PSAT1, PTCH1, RAB25, RHEX, SLPI
